Paper: PMC12709850
Gene lists read by software from the paper's tables and supplementary files (Rummagene). Names were converted to human gene symbols, whatever the organism studied; row order is not kept.

Column: 12864_2025_12299_MOESM2_ESM.xlsx-Tissue_KLKs-Unnamed_5
Genes (15): KLK1, KLK10, KLK11, KLK12, KLK13, KLK14, KLK15, KLK2, KLK3, KLK4, KLK5, KLK6, KLK7, KLK8, KLK9
